Gene lists read by software from the paper's tables and supplementary files (Rummagene). Names were converted to human gene symbols, whatever the organism studied; row order is not kept.

Genes (459): A2M, AAR2, ABL2, ACSL1, ADA2, ADCY7, ADGRE2, ADM, AFF4, AHI1, ALOX5AP, ANKRD22, ANKRD37, APOL1, ARHGAP18, ARHGEF18, ARID1A, ARID5A, ARID5B, ARL5B, ARL6IP1, ARMCX3, ARRDC3, ATF3, ATP13A3, ATP1A1, ATP1B3, ATP5F1A, AVPI1, AXL, B3GNT5, B4GALT1, BAG3, BCAS2, BCAT1, BCL2, BCL2A1, BCL3, BHLHE41, BIRC3, BTG2, BTG3, C17orf107, C17orf67, C1QA, C1QB, C1QC, C1orf56, C3, C3AR1, C5AR1, CACYBP, CAMKK2, CAMTA1, CAPN1, CAPS, CCDC121, CCL5, CCNH, CCRL2, CD109, CD14, CD33, CD36, CD55, CD69, CD7, CD81, CD83, CD86, CD9, CDKN1C, CEBPB, CENPW, CEP15, CFP, CHCHD10, CHMP1B, CHORDC1, CKS2, CLEC5A, COX17, COXFA4L3, CPEB2, CPEB4, CPVL, CREM, CSF2RA, CSRNP1, CTDSP2, CTLA4, CTSL, CXCL16, CXCL2, CXCL3, CYCS, CYSTM1, DBNDD2, DDIT3, DDX24, DNAJA1, DNAJA4, DNAJB4, DNAJB6, DNASE2, DOK3, DUSP2, DUSP4, DUSP5, EEIG2, EGR3, EIF3B, EIF3D, EIF3L, EIF4A3, EIF4E, ELL2, ENHO, EREG, ERO1B, ETV3, FCGR2A, FCGR3A, FCN1, FGD4, FILIP1L, FKBP4, FLT1, FNTA, FOSL2, FPR3, FUT8, GABARAPL1, GADD45A, GADD45G, GALNT3, GCLC, GEM, GGCX, GGTA1, GK, GLA, GLG1, GLS, GNA13, GOLGA8O, GOLGA8R, GPBP1, GPR132, GPR137B, GPR183, GPR34, GPR65, GPR84, GPX7, GRSF1, GSTM3, GUF1, H1-0, H1-2, H1-3, H2AC18, H2AC19, H2AX, HAVCR2, HBEGF, HCAR2, HCST, HERPUD1, HES1, HES4, HEXIM1, HIC1, HIF1A, HMOX1, HSPA1B, HSPA5, HSPA6, HSPB1, HSPD1, HSPE1, HSPH1, HUWE1, ICA1L, ICAM1, ID3, IER5L, IFI30, IFI44, IFI6, IFITM1, IFT57, IL10, IL1R1, IL1RN, IL27RA, IL6R, ING1, INSIG1, IQGAP1, IQGAP2, IRF4, ITGAV, ITGB7, JADE1, JDP2, JMJD6, JOSD1, KBTBD8, KDM6B, KIAA0513, KLF13, KLHL5, LAIR1, LAMP1, LDLRAD4, LENG8, LGALS2, LGMN, LIG3, LITAF, LMAN1, LMBRD2, LRG1, LTC4S, LUC7L3, LYPD3, MAFF, MAML2, MAP1LC3B, MAP3K8, MAP4K3, MARCKS, MB21D2, MEF2A, MEF2C, METRNL, MGAT4A, MID1IP1, MIEF1, MIMS1, MKRN1, MPEG1, MS4A4A, MS4A7, MSR1, MT-ATP8, MT1X, MTHFD1L, MTHFS, MTREX, MXD1, MYCL, NAAA, NABP1, NAF1, NAMPT, NDEL1, NDRG2, NECTIN2, NELFB, NEU1, NFAT5, NFE2L2, NFIL3, NFKB1, NFKB2, NFKBID, NFKBIE, NFKBIZ, NINJ1, NKRF, NMB, NOTCH2, NPC2, NR4A1, NR4A2, NR4A3, NRARP, OLR1, OSM, OTUD1, P2RY13, PALLD, PDE4A, PDE4B, PDGFB, PDLIM7, PELI1, PEX11B, PFKFB3, PHACTR1, PHLDA1, PHLDA2, PIM1, PIM2, PIM3, PISD, PKIB, PLAC8, PLAU, PLAUR, PLBD1, PLEK, PLK2, PLSCR1, PMEPA1, PNISR, PNRC1, POLB, POLR1F, POU2F2, PPARD, PPIF, PPP1R10, PRDM1, PRDX1, PRMT9, PRR7, PTGS2, PTP4A1, PTX3, PURB, PXDC1, PXN, RAB20, RAB21, RAB8B, RAF1, RALA, RALGAPA1, RANBP2, RASD1, RASGEF1B, RASSF2, REL, RGCC, RGS2, RHEB, RHOB, RHOH, RIT1, RNASET2, RNF149, RNPEPL1, ROMO1, RRAD, RRS1, RTCB, SAMSN1, SDAD1, SDC4, SELENOK, SELPLG, SERPINB9, SERPINF1, SERTAD1, SF3B3, SIGLEC10, SKI, SKIL, SLC11A1, SLC25A19, SLC25A37, SLC27A3, SLC2A3, SLC38A1, SLC3A2, SLC7A5, SMAD7, SMARCD2, SNAI1, SNX17, SOCS3, SOD2, SPAG9, SPHK1, SPIB, SPRED1, SPRY2, ST3GAL1, ST8SIA4, STAT3, STK10, STK17A, STK38L, STMN1, STMN3, STX6, SULT1A1, SYAP1, SYTL1, SYTL3, TAF13, TAP1, TENT5A, TENT5C, TGIF1, THBD, THBS1, TLR3, TM6SF1, TMEM203, TMEM52B, TNF, TNFAIP8, TNFRSF12A, TNFSF14, TNFSF9, TP53BP2, TPD52, TRA2B, TRAF1, TRAPPC11, TREM1, TREM2, TRIB1, TRIM28, TRIM56, TRIP10, TSC22D2, TSPYL2, TUBB2A, TUBB4B, TUBG1, TUT4, TUT7, TZMP1, UBAP1, UBE2F, UBE2S, UBR3, UPP1, UQCC3, USP12, USP53, VASH1, VEGFA, VEGFB, VIPR1, VMO1, VMP1, VSIG4, WASF2, WASHC5, XPO7, YME1L1, YWHAH, ZBTB16, ZC3H12A, ZC3HAV1, ZFAND2A, ZFHX3, ZFP36L1, ZNF28, ZNF331, ZNF366, ZNF770, ZNF821
Column: elife-92678-supp6.xlsx-DCs-Unnamed_1; elife-92678-supp6.xlsx-DCs-Unnamed_2
Caption: DCs from tumor periphery to PBMC-derived ones (Figure 3—figure supplement 1C and D and **Supplementary file 6**)  Differentially expressed genes per cell cluster in Periphery versus PBMC

Genes (733): ABHD17A, ABHD17B, ABHD5, ABT1, ACAP1, ACSL3, ADA, ADAMTS1, ADAR, ADRB2, AFF4, AGO2, AGTPBP1, AHI1, AHNAK, AK3, AK6, AKAP5, AKAP9, AKIRIN1, AKIRIN2, AKR1C3, AKT3, ALG13, ALKBH4, AMD1, ANKIB1, ANXA2, ANXA4, AP3S1, APAF1, ARAP2, ARF4, ARHGAP1, ARHGAP45, ARIH1, ARL4A, ARL6IP1, ARMCX3, ARRDC3, ASCL2, ASXL1, ATF6B, ATG101, ATG13, ATP1A1, ATP1B3, ATP2A3, ATP5ME, ATP6V0C, ATP6V0D1, ATXN1, AUTS2, B3GALT4, B3GNT2, B3GNT7, B4GALT1, BCAS2, BCL2, BEX2, BHLHE40, BIN3, BIRC3, BLOC1S4, BOK, BOLA2, BOP1, BPGM, BRD1, BRD2, BTG2, BTG3, C1orf162, C1orf52, C21orf91, CACYBP, CALHM2, CALM2, CAPZA1, CASP3, CCDC107, CCDC93, CCNC, CCND2, CCND3, CCNH, CCSER2, CCT2, CCT4, CD160, CD2BP2, CD44, CD55, CD63, CD69, CD96, CDADC1, CDC42SE2, CDK12, CDK17, CDKN1B, CDKN2AIP, CEBPZ, CEMIP2, CENPC, CFLAR, CGAS, CGGBP1, CHCHD10, CHCHD7, CHD1, CHD2, CHMP1B, CHORDC1, CHRAC1, CHST2, CIRSR, CISD2, CITED2, CKS2, CLDND1, CLEC2B, CLIC3, CLK1, CMC2, CNBD2, CNOT1, CNOT2, CNOT6L, CNOT9, COPS7A, COQ5, COX17, CPQ, CREM, CRYBG1, CSKMT, CSNK2A2, CSRNP1, CTBP2, CTDSP1, CTDSPL2, CTU1, CX3CR1, CXXC5, CYFIP2, CYP51A1, CYRIA, DBF4, DCTD, DDIT3, DDIT4, DDX21, DDX24, DDX27, DDX3X, DENND2D, DHX36, DIAPH1, DIP2A, DNAJA1, DNAJB6, DNAJB9, DNTTIP2, DPF2, DUSP10, DUSP2, DYNLL1, EDEM2, EFHD2, EIF1AX, EIF3J, EIF4A3, EIF4G2, EIF5, ELF1, ELOC, ELOVL5, EMC6, EMD, EML4, ENTR1, ERN1, ERO1B, ETF1, ETNK1, ETV3, EVI2A, EZR, FABP5, FAM177A1, FAM43A, FAM53C, FASLG, FGD3, FGFBP2, FHIP1B, FLAD1, FMR1, FOSL2, FOXN3, FOXO3, FRAT1, FSAF1, FSCN3, FXR1, GABARAPL1, GABPB2, GADD45A, GALNT3, GANAB, GCH1, GCLM, GEMIN7, GET3, GGA1, GGCX, GIGYF1, GIMAP1, GIPC1, GLA, GLCCI1, GLS, GLUL, GNA13, GNG2, GNG5, GNL1, GOLGB1, GOLIM4, GOLT1B, GPAA1, GPBP1, GPCPD1, GPRIN3, GRK5, GRN, GSDMD, GSK3B, GSPT1, GTPBP8, GXYLT1, GZMM, H1-2, H2AC25, H2AJ, H2AX, H2AZ1, HAVCR2, HBP1, HDAC10, HDDC3, HDGF, HENMT1, HERPUD1, HERPUD2, HEXIM1, HGSNAT, HIF1A, HNRNPA1, HNRNPA1L3, HNRNPAB, HNRNPDL, HNRNPH1, HOPX, HSPA1B, HSPA5, HSPA6, HSPA8, HSPA9, HSPB1, HSPD1, HSPE1, HSPH1, ICAM2, ICAM3, IDI1, IER5L, IFNG, IFNGR1, IFRD1, IGFBP2, ING2, ING4, INSIG1, INTS6, IRF2BP2, IRF2BPL, IRF8, IRS2, ISCA1, ISCA2, ISG20L2, ITFG2, ITGA4, ITGAM, ITGB1, ITGB1BP1, ITPR1, ITPRIP, IVNS1ABP, JAK3, JARID2, JMJD6, JMY, JOSD1, KANSL2, KDM6B, KIAA2013, KIF21A, KLF10, KLF6, KLHDC3, KLHL24, KLRF1, KLRG1, KMT2E, KPNA2, KRAS, KRI1, KTN1, LBH, LCK, LDHA, LEPROTL1, LMAN2, LMNB1, LMO4, LOC102724428, LOC128125822, LRRC75A, LSM10, LUC7L, LUZP1, LYST, M6PR, MAF, MAF1, MAFF, MAML2, MAP1LC3B, MAP3K2, MAP3K8, MAP4K1, MARCHF6, MAT2A, MCL1, MDFIC, MECP2, MEF2D, METRNL, MEX3C, MIDEAS, MIF4GD, MKNK2, MORF4L2, MRPL1, MRPL40, MRPL44, MRPL50, MRPS12, MRPS23, MSN, MTFP1, MTHFD2, MXD1, MYADM, MYO1F, MYO1G, N4BP2L1, NAA50, NABP1, NAGPA, NAMPT, NANS, NCBP2AS2, NDEL1, NDRG1, NDUFA3, NDUFB1, NDUFB7, NDUFS2, NEIL1, NEU1, NFE2L2, NFIL3, NFKB1, NFKB2, NFKBIZ, NHLRC3, NINJ1, NKTR, NOP58, NOTCH1, NOTCH2NLA, NOTCH2NLC, NPM1, NR1D2, NR3C1, NR4A1, NR4A2, NRBF2, NSMCE3, NSUN6, NUCLEOLIN, NUDT4, NUFIP2, NUP58, NXT1, OAT, OSER1, OTULIN, OXLD1, P4HB, PABPC1, PABPC4, PAFAH1B1, PCSK7, PCYT2, PDCL3, PDE4A, PDE4D, PDE7A, PDZD11, PER1, PET100, PFDN6, PGK1, PHLDA1, PIK3R1, PIM3, PKN2, PLAC8, PLEKHA1, PLEKHA2, PLEKHG3, PLEKHO1, PLIN2, PLP2, PMAIP1, PNISR, PNPLA8, PNRC1, POLR1F, POLR2A, POLR2B, POLR3E, POMC, POP7, PPIL4, PPP1CA, PPP1CB, PPP1R10, PPP1R2, PPP2CA, PPP2R2A, PPP6R2, PRF1, PRKX, PRMT9, PRNP, PRP4K, PRR7, PSMC3, PSMD2, PSME4, PTGDR, PTGER4, PTGES3, PTGR3, PTP4A1, PTPN18, PTPN22, PTPN7, PTPRE, PTS, PWWP3A, PYM1, RAB21, RAB8B, RABGGTB, RALGAPA1, RANBP2, RANGAP1, RAP1B, RASA2, RBBP5, RBM34, RBM38, RBM39, REL, RERE, RESF1, RETREG3, REV3L, RFK, RGPD5, RGS19, RGS2, RHOB, RHOH, RHOQ, RILPL2, RIOK1, RIPK2, RLF, RNF11, RNF138, RNF139, RNF149, RNF167, RNF168, RNF19A, RNMT, RNPEPL1, ROMO1, RPE, RPL17-C18orf32, RPL22L1, RPL36A, RPL36A-HNRNPH2, RPN2, RPP21, RPS26, RPS6KA1, RRBP1, RSRC2, RSRP1, RWDD3, RYBP, S1PR4, SAE1, SAMHD1, SAMSN1, SARAF, SBDS, SC5D, SCLT1, SDCBP, SEC14L1, SELENOK, SELENOT, SELL, SELPLG, SERPINB9, SERTAD1, SFPQ, SH2D1A, SH3BP5, SH3GLB1, SHKBP1, SIAH2, SIK1, SKIL, SLA, SLA2, SLBP, SLC16A3, SLC1A5, SLC20A1, SLC25A11, SLC25A20, SLC25A33, SLC25A36, SLC25A4, SLC25A5, SLC2A3, SLC38A2, SLC39A10, SLC3A2, SLC4A7, SLCO3A1, SLFN12, SMAD7, SMARCA5, SMC3, SMCHD1, SNRNP27, SNRNP70, SNRPC, SOCS4, SOD1, SPAG7, SPAG9, SPART, SPN, SPON2, SQSTM1, SRSF2, SRSF3, SRSF6, SRSF7, ST6GAL1, STAG2, STAM, STAMBP, STARD4, STAT3, STAU1, STK10, STK17A, STK17B, STK26, STT3B, STX11, SUCO, SYAP1, SYMPK, SYTL1, SYTL3, TACC1, TADA3, TAF13, TAF1D, TAF3, TAGAP, TAMALIN, TAP1, TARS3, TBC1D10C, TCF3, TDG, TENT4B, TENT5A, TENT5C, TFEB, TGFB1, TGIF1, TIPARP, TLCD4-RWDD3, TLE1, TLE4, TMEM101, TMEM123, TMEM179B, TMEM203, TMEM208, TMEM250, TNFAIP3, TNFRSF18, TNFRSF1A, TNFRSF1B, TNFSF14, TOB1, TOB2, TOP1, TOR2A, TOX, TPM4, TPST2, TRA2A, TRA2B, TRAF3IP3, TRIM14, TRIM39-RPP21, TRMT112, TRNAU1AP, TRPM7, TRPV2, TSC22D1, TSC22D2, TSEN34, TSLIG2, TSPAN14, TSPYL1, TSPYL2, TSPYL4, TTC38, TTC39C, TUBA4A, TUBB4B, TUT4, UAP1, UBAP1, UBE2A, UBE2B, UBE2J1, UBE2S, UBL4A, UBQLN1, UBR1, UBXN2A, UBXN6, UCK1, UCP2, UQCC3, UQCC5, UQCRFS1, USP12, USP15, USP22, USP34, USP36, USP9Y, VAV3, VCL, VMP1, VPS37B, WDR45B, WSB1, WTAP, XCL1, XCL2, YAF2, YES1, YIPF3, YME1L1, YPEL1, YPEL5, YTHDC1, ZBTB1, ZBTB10, ZBTB37, ZC3H12A, ZC3HAV1, ZCCHC2, ZDHHC20, ZFAND2A, ZFAND5, ZFP36, ZFP36L1, ZFP36L2, ZFPM1, ZMYM2, ZNF101, ZNF217, ZNF322, ZNF331, ZNF593, ZNF644, ZNF688, ZNF708, ZSCAN18
Column: elife-92678-supp6.xlsx-NK_cells-Significantly_differentially_expressed_Genes_in_NK_cell_cluster_Periphery_vs_PBMC
Caption: DCs from tumor periphery to PBMC-derived ones (Figure 3—figure supplement 1C and D and **Supplementary file 6**)  Differentially expressed genes per cell cluster in Periphery versus PBMC

Genes (730): ABHD17A, ABHD17B, ABHD5, ABT1, ACAP1, ACSL3, ADA, ADAMTS1, ADAR, ADRB2, AFF4, AGO2, AGTPBP1, AHI1, AHNAK, AK3, AK6, AKAP5, AKAP9, AKIRIN1, AKIRIN2, AKR1C3, AKT3, ALG13, ALKBH4, AMD1, ANKIB1, ANXA2, ANXA4, AP3S1, APAF1, ARAP2, ARF4, ARHGAP1, ARIH1, ARL4A, ARL6IP1, ARMCX3, ARRDC3, ASCL2, ASXL1, ATF6B, ATG101, ATG13, ATP1A1, ATP1B3, ATP2A3, ATP5ME, ATP6V0C, ATP6V0D1, ATXN1, AUTS2, B3GALT4, B3GNT2, B3GNT7, B4GALT1, BCAS2, BCL2, BEX2, BHLHE40, BIN3, BIRC3, BLOC1S4, BOK, BOLA2, BOP1, BPGM, BRD1, BRD2, BTG2, BTG3, C1orf162, C1orf52, C21orf91, CACYBP, CALHM2, CALM2, CAPZA1, CASP3, CCDC107, CCDC93, CCNC, CCND2, CCND3, CCNH, CCSER2, CCT2, CCT4, CD160, CD2BP2, CD44, CD55, CD63, CD69, CD96, CDADC1, CDC42SE2, CDK12, CDK17, CDKN1B, CDKN2AIP, CEBPZ, CEMIP2, CENPC, CFLAR, CGAS, CGGBP1, CHCHD10, CHCHD7, CHD1, CHD2, CHMP1B, CHORDC1, CHRAC1, CHST2, CIRSR, CISD2, CITED2, CKS2, CLDND1, CLEC2B, CLIC3, CLK1, CMC2, CNBD2, CNOT1, CNOT6L, CNOT9, COPS7A, COQ5, COX17, CPQ, CREM, CRYBG1, CSKMT, CSNK2A2, CSRNP1, CTBP2, CTDSP1, CTDSPL2, CTU1, CX3CR1, CXXC5, CYFIP2, CYP51A1, CYRIA, DBF4, DCTD, DDIT3, DDIT4, DDX21, DDX24, DDX27, DDX3X, DENND2D, DHX36, DIAPH1, DIP2A, DNAJA1, DNAJB6, DNAJB9, DNTTIP2, DPF2, DUSP10, DUSP2, DYNLL1, EDEM2, EFHD2, EIF1AX, EIF3J, EIF4A3, EIF4G2, EIF5, ELF1, ELOC, ELOVL5, EMC6, EMD, EML4, ENTR1, ERN1, ERO1B, ETF1, ETNK1, ETV3, EVI2A, EZR, FABP5, FAM177A1, FAM43A, FAM53C, FASLG, FGD3, FGFBP2, FHIP1B, FLAD1, FMR1, FOSL2, FOXN3, FOXO3, FRAT1, FSAF1, FSCN3, FXR1, GABARAPL1, GABPB2, GADD45A, GALNT3, GANAB, GCH1, GCLM, GEMIN7, GET3, GGA1, GGCX, GIGYF1, GIMAP1, GIPC1, GLA, GLCCI1, GLS, GLUL, GNA13, GNG2, GNG5, GNL1, GOLGB1, GOLIM4, GOLT1B, GPAA1, GPBP1, GPCPD1, GPRIN3, GRK5, GRN, GSDMD, GSK3B, GSPT1, GTPBP8, GXYLT1, GZMM, H1-2, H2AC18, H2AC19, H2AC25, H2AJ, H2AX, H2AZ1, HAVCR2, HBP1, HDAC10, HDDC3, HDGF, HENMT1, HERPUD1, HERPUD2, HEXIM1, HGSNAT, HIF1A, HNRNPA1, HNRNPA1L3, HNRNPAB, HNRNPDL, HNRNPH1, HOPX, HSPA1B, HSPA5, HSPA6, HSPA8, HSPA9, HSPB1, HSPD1, HSPE1, HSPH1, ICAM2, ICAM3, IDI1, IER5L, IFNG, IFNGR1, IFRD1, IGFBP2, ING2, ING4, INSIG1, INTS6, IRF2BP2, IRF2BPL, IRF8, IRS2, ISCA1, ISCA2, ISG20L2, ITFG2, ITGA4, ITGAM, ITGB1, ITGB1BP1, ITPR1, ITPRIP, IVNS1ABP, JAK3, JARID2, JMJD6, JMY, JOSD1, KANSL2, KDM6B, KIAA2013, KIF21A, KLF10, KLF6, KLHDC3, KLHL24, KLRF1, KLRG1, KMT2E, KPNA2, KRAS, KRI1, KTN1, LBH, LCK, LDHA, LEPROTL1, LMAN2, LMNB1, LMO4, LRRC75A, LSM10, LUC7L, LUZP1, LYST, M6PR, MAF, MAF1, MAFF, MAML2, MAP1LC3B, MAP3K2, MAP3K8, MAP4K1, MARCHF6, MAT2A, MCL1, MDFIC, MECP2, MEF2D, METRNL, MEX3C, MIDEAS, MIF4GD, MKNK2, MORF4L2, MRPL1, MRPL40, MRPL44, MRPL50, MRPS12, MRPS23, MSN, MT-ATP8, MTFP1, MTHFD2, MXD1, MYADM, MYO1F, MYO1G, N4BP2L1, NAA50, NABP1, NAGPA, NAMPT, NANS, NCBP2AS2, NDEL1, NDRG1, NDUFA3, NDUFB1, NDUFB7, NDUFS2, NEIL1, NEU1, NFE2L2, NFIL3, NFKB1, NFKB2, NFKBIZ, NHLRC3, NINJ1, NKTR, NOP58, NOTCH1, NOTCH2NLA, NPM1, NR1D2, NR3C1, NR4A1, NR4A2, NRBF2, NSMCE3, NSUN6, NUCLEOLIN, NUDT4, NUFIP2, NUP58, NXT1, OAT, OSER1, OTULIN, OXLD1, P4HB, PABPC1, PABPC4, PAFAH1B1, PCSK7, PCYT2, PDCL3, PDE4A, PDE4D, PDE7A, PDZD11, PET100, PFDN6, PGK1, PHLDA1, PIK3R1, PIM3, PKN2, PLAC8, PLEKHA1, PLEKHA2, PLEKHG3, PLEKHO1, PLIN2, PLP2, PMAIP1, PNISR, PNPLA8, PNRC1, POLR1F, POLR2A, POLR2B, POLR3E, POMC, POP7, PPIL4, PPP1CA, PPP1CB, PPP1R10, PPP1R2, PPP2CA, PPP2R2A, PPP6R2, PRF1, PRKX, PRMT9, PRNP, PRP4K, PRR7, PSMC3, PSMD2, PSME4, PTGDR, PTGER4, PTGES3, PTGR3, PTP4A1, PTPN18, PTPN22, PTPN7, PTPRE, PTS, PWWP3A, PYM1, RAB21, RAB8B, RABGGTB, RALGAPA1, RANBP2, RANGAP1, RAP1B, RASA2, RBBP5, RBM34, RBM38, RBM39, REL, RERE, RESF1, RETREG3, REV3L, RFK, RGPD5, RGS19, RGS2, RHOB, RHOH, RHOQ, RILPL2, RIOK1, RIPK2, RLF, RNF11, RNF138, RNF139, RNF149, RNF167, RNF168, RNF19A, RNMT, RNPEPL1, ROMO1, RPE, RPL17-C18orf32, RPL22L1, RPL36A, RPL36A-HNRNPH2, RPN2, RPP21, RPS26, RPS6KA1, RRBP1, RSRC2, RSRP1, RWDD3, RYBP, S1PR4, SAE1, SAMHD1, SAMSN1, SARAF, SBDS, SC5D, SCLT1, SDCBP, SEC14L1, SELENOK, SELENOT, SELL, SELPLG, SERPINB9, SERTAD1, SFPQ, SH2D1A, SH3BP5, SH3GLB1, SHKBP1, SIAH2, SIK1, SKIL, SLA, SLA2, SLBP, SLC16A3, SLC1A5, SLC20A1, SLC25A11, SLC25A20, SLC25A33, SLC25A36, SLC25A4, SLC25A5, SLC2A3, SLC38A2, SLC39A10, SLC3A2, SLC4A7, SLCO3A1, SLFN12, SMAD7, SMARCA5, SMC3, SMCHD1, SNRNP27, SNRNP70, SNRPC, SOCS4, SOD1, SOD2, SPAG7, SPAG9, SPART, SPN, SPON2, SQSTM1, SRSF2, SRSF3, SRSF6, SRSF7, ST6GAL1, STAG2, STAM, STAMBP, STARD4, STAT3, STAU1, STK10, STK17A, STK17B, STK26, STT3B, STX11, SUCO, SYAP1, SYMPK, SYTL1, SYTL3, TACC1, TADA3, TAF13, TAF1D, TAF3, TAGAP, TAMALIN, TAP1, TARS3, TBC1D10C, TCF3, TDG, TENT4B, TENT5A, TENT5C, TFEB, TGFB1, TGIF1, TIPARP, TLCD4-RWDD3, TLE1, TLE4, TMEM101, TMEM123, TMEM179B, TMEM203, TMEM208, TMEM250, TNFAIP3, TNFRSF18, TNFRSF1A, TNFRSF1B, TNFSF14, TOB1, TOB2, TOP1, TOR2A, TOX, TPM4, TPST2, TRA2A, TRA2B, TRAF3IP3, TRIM14, TRIM39-RPP21, TRMT112, TRNAU1AP, TRPM7, TRPV2, TSC22D1, TSC22D2, TSEN34, TSLIG2, TSPAN14, TSPYL1, TSPYL2, TSPYL4, TTC38, TTC39C, TUBA4A, TUBB4B, TUT4, UAP1, UBAP1, UBE2A, UBE2B, UBE2J1, UBE2S, UBL4A, UBQLN1, UBR1, UBXN2A, UBXN6, UCK1, UCP2, UQCC3, UQCC5, UQCRFS1, USP12, USP15, USP22, USP34, USP9Y, VAV3, VCL, VMP1, VPS37B, WDR45B, WSB1, WTAP, XCL1, XCL2, YAF2, YES1, YIPF3, YME1L1, YPEL1, YPEL5, YTHDC1, ZBTB1, ZBTB10, ZBTB37, ZC3H12A, ZC3HAV1, ZCCHC2, ZDHHC20, ZFAND2A, ZFAND5, ZFP36, ZFP36L1, ZFP36L2, ZFPM1, ZMYM2, ZNF101, ZNF217, ZNF322, ZNF331, ZNF593, ZNF644, ZNF688, ZNF708, ZSCAN18
Column: elife-92678-supp6.xlsx-NK_cells-Unnamed_1; elife-92678-supp6.xlsx-NK_cells-Unnamed_2
Caption: DCs from tumor periphery to PBMC-derived ones (Figure 3—figure supplement 1C and D and **Supplementary file 6**)  Differentially expressed genes per cell cluster in Periphery versus PBMC

Genes (8): CTLA4, EPSTI1, IFI6, ISG15, MT-ATP8, MX1, TNFRSF18, TYMP
Column: elife-92678-supp7.xlsx-DESeq2_CD8_periphery_vs_center-Spalte1
Caption: versus PBMC comparison. Although the results were not identical, they overall agreed with edgeR (**Supplementary file 7**)  Pseudo-bulk expression analysis using DESeq2

Genes (1291): A1BG, AAK1, AAMDC, ABCA2, ABHD17A, ABHD5, ABRACL, ABTB1, ACOT13, ACSL3, ADAR, ADARB1, ADD3, ADGRG1, AFF4, AGL, AGO2, AHI1, AHNAK, AHSA1, AKAP9, AKIRIN1, AKIRIN2, AKR7A2, AKT2, ALG13, ALOX5AP, AMD1, ANAPC5, ANKRD36, ANKRD36B, ANKRD36C, ANKRD37, ANP32E, ANTKMT, ANXA1, ANXA5, AP2M1, AP2S1, APEH, APH1A, APMAP, APOBEC3H, APOL2, APOL3, APOLD1, ARAP2, ARF4, ARFGAP2, ARHGAP18, ARHGAP25, ARHGEF7, ARID1A, ARID5A, ARIH1, ARL14EP, ARL4A, ARL6IP1, ARL6IP4, ARL6IP6, ARMC6, ARMC8, ARPC1B, ARPC5L, ARPP19, ARRB2, ARRDC2, ARRDC3, ASAH1, ASB8, ASCL2, ASL, ASXL1, ASXL2, ATAD2, ATF6B, ATG101, ATM, ATP1A1, ATP1B1, ATP1B3, ATP2B1, ATP5F1A, ATP5IF1, ATP5ME, ATP5MK, ATP5PB, ATP6AP2, ATP6V0A2, ATP6V0C, ATXN1, AUTS2, AZIN1, B3GNT2, BABAM2, BAG6, BAX, BAZ1A, BCAS2, BCL11B, BCL2, BCL2A1, BCL2L11, BDP1, BHLHE40, BIN1, BIN2, BIRC2, BIRC3, BLOC1S4, BLOC1S6, BLVRB, BOLA2B, BORCS5, BRD1, BRD2, BRD9, BRK1, BSDC1, BTAF1, BTG2, BTG3, BTN3A2, BTN3A3, BUB3, C1QBP, C1orf162, C1orf21, C21orf91, C2orf68, CA5B, CACYBP, CALCOCO1, CALM2, CAMK2N1, CAMK4, CAMTA1, CAPG, CAPN7, CAPZA1, CARS2, CASK, CASP3, CASP4, CASP8, CBFB, CBX3, CBX4, CBX5, CCDC102A, CCDC107, CCDC47, CCDC69, CCM2, CCNC, CCND2, CCND3, CCNDBP1, CCNH, CCNQ, CCSER2, CCT3, CCT7, CD160, CD244, CD247, CD2BP2, CD300A, CD320, CD40LG, CD44, CD47, CD48, CD5, CD55, CD58, CD69, CD82, CD84, CD96, CDC25B, CDC42SE2, CDK17, CDK6, CDKN1B, CDKN2A, CDKN2AIP, CDKN2D, CDV3, CEBPB, CEBPZ, CELF2, CEMIP2, CENPB, CENPC, CENPT, CEP78, CEPT1, CFAP20, CFLAR, CGAS, CGGBP1, CHCHD10, CHCHD7, CHD1, CHD2, CHD3, CHIC2, CHID1, CHMP1B, CHORDC1, CHPF2, CHRAC1, CIAO2B, CIAPIN1, CIB1, CISD2, CISH, CITED2, CKAP2, CKLF, CKS2, CLCN3, CLEC2B, CLK1, CLPTM1, CMC1, CMC2, CMTM7, CNOT6L, COL6A2, COMMD8, COMTD1, COPA, COPB1, COPS9, COQ10B, CORO1A, CORO1B, COX17, COX6A1, COX6B1, COX7B, COX7C, COX8A, CPEB4, CPNE1, CRBN, CREM, CRIP1, CRTAM, CRYBG1, CSK, CSKMT, CSNK1D, CSRNP1, CST3, CSTB, CTBP2, CTDSP1, CTSH, CTSS, CTSW, CTU1, CWF19L2, CX3CR1, CXCR3, CXCR6, CXXC5, CYCS, CYP51A1, CYTH4, CYTIP, DAXX, DBF4, DBNL, DBP, DCAF10, DCK, DCTN6, DDB2, DDHD1, DDIT3, DDIT4, DDOST, DDX17, DDX21, DDX24, DDX27, DDX3X, DDX3Y, DEGS1, DEK, DENND10, DENND1B, DENND2D, DEXI, DGKQ, DGKZ, DHRS3, DHX36, DNAJA1, DNAJA2, DNAJB6, DNAJB9, DNAJC15, DNTTIP2, DOCK10, DPH5, DPP4, DPP7, DUSP16, DUSP2, DUSP4, DUSP5, DYM, DYNLL1, DYNLT3, DYRK2, EDEM2, EEF1D, EEF1G, EEF2, EEIG1, EFHD2, EHD1, EHMT2, EI24, EIF1AX, EIF2B2, EIF2S3, EIF3D, EIF3E, EIF3F, EIF3G, EIF3J, EIF3L, EIF4A3, EIF4EBP1, EIF4G2, EIF5, ELF1, ELMOD3, ELOC, ELOVL5, ELP5, EML4, EMP3, ENY2, EOMES, EP300, EPB41, EPSTI1, ERGIC1, ERGIC3, ERN1, ERO1B, ERP29, ESYT1, ETF1, ETNK1, ETV3, EVI2A, EXOG, EXOSC6, EZR, FABP5, FAM177A1, FAM217B, FAM53C, FASLG, FASTK, FBH1, FBL, FBXL15, FBXO2, FBXW5, FBXW7, FCER1G, FCGR3A, FCGRT, FCMR, FCRL3, FGFBP2, FGFR1OP2, FGR, FIBP, FIP1L1, FIS1, FKBP4, FLAD1, FLI1, FLNA, FMNL1, FNBP1, FNTA, FOSL2, FOXO1, FRAT2, FRG1, FRMD4B, FUS, FXR1, G3BP2, G6PD, GAB3, GABARAPL1, GADD45A, GATA3, GBP5, GCH1, GCHFR, GDF11, GFI1, GFPT1, GGA1, GGA2, GGCX, GIMAP1, GIMAP2, GIMAP6, GK5, GLA, GLCCI1, GLIPR1, GLIPR2, GLS, GLTP, GLUL, GMIP, GMPR2, GNA13, GNAI3, GNG2, GNG5, GNPAT, GNPTAB, GOLGA8A, GOLGA8B, GOLGB1, GOLT1B, GPAA1, GPATCH8, GPBP1, GPCPD1, GPR171, GPR174, GPR183, GPRIN3, GRK6, GRPEL1, GSDMD, GSPT1, GTF2B, GTF2H2, GTF3A, GTF3C1, GUSB, GZMB, GZMM, H1-10, H1-2, H1-4, H2AC18, H2AC19, H2AC25, H2AJ, H2AX, H2AZ1, H2AZ2, HAUS3, HDHD5, HECA, HELB, HENMT1, HERC5, HERPUD1, HERPUD2, HEXIM1, HIF1A, HIPK1, HLA-F, HMGB2, HMGN1, HNRNPA2B1, HNRNPAB, HNRNPDL, HNRNPH1, HNRNPLL, HNRNPU, HOPX, HOXB2, HPS1, HSPA13, HSPA1B, HSPA4, HSPA5, HSPA6, HSPA8, HSPA9, HSPB1, HSPD1, HSPE1, HSPH1, HTD2, ICAM2, ICAM3, ICE1, ICOS, IDI1, IDS, IER5L, IFI16, IFI27L2, IFITM1, IFNG, IFNGR1, IFRD1, IFRD2, IFT25, IGBP1, IGFLR1, IL2RG, IL32, IL4R, IL6ST, IL7R, ING4, INPP4B, INSIG1, INTS1, INTS6, IPCEF1, IRAK1, IREB2, IRF2BP2, IRF2BPL, IRF7, ISCA1, ISG15, ISG20L2, ITGA6, ITGAL, ITGAM, ITGB2, ITGB7, ITK, ITM2A, ITM2C, IVNS1ABP, JAKMIP1, JARID2, JMJD1C, JMJD6, JMY, JOSD1, JPT1, KANSL2, KAT2B, KDM6A, KDM6B, KHDC4, KIAA1191, KIAA2013, KIN, KLF10, KLF6, KLHDC3, KLRB1, KLRC3, KLRC4-KLRK1, KLRD1, KLRF1, KLRG1, KLRK1, KMT2E, KPNA2, KRTCAP2, KTN1, LAG3, LAIR1, LAMTOR1, LAMTOR2, LAP3, LBH, LCK, LDHA, LDLRAP1, LENG8, LEPROTL1, LGALS3, LIMA1, LIMD2, LMAN2, LMNA, LMO4, LPAR2, LPCAT1, LPIN1, LRCH3, LRRC47, LRRC75A, LST1, LUC7L, LUC7L3, LUZP1, LYAR, LYN, LYPLA1, M6PR, MAF, MAF1, MAFF, MAN1B1, MAP1LC3B, MAP3K2, MAP3K8, MAP4, MAPK1IP1L, MAST3, MAT2A, MATK, MAVS, MBNL1, MCL1, MDFIC, MECP2, MED29, MEI1, METRNL, MFNG, MFSD8, MICOS10, MID1IP1, MIDEAS, MIDN, MIF, MIF4GD, MKKS, MKNK2, MLLT3, MLLT6, MNAT1, MOB3A, MOB4, MOGS, MORF4L2, MRPL1, MRPL10, MRPL14, MRPL18, MRPS10, MRPS11, MRPS18A, MRPS23, MRPS27, MRPS5, MSH3, MSL2, MSN, MT-ATP8, MT-ND6, MT1E, MT1X, MTG1, MTHFD2, MTHFS, MTMR4, MTPN, MX1, MXD1, MXD4, MXI1, MXRA7, MYADM, MYO1F, MYO1G, MYO9B, MZT2A, NAA50, NAAA, NABP1, NAE1, NAIP, NAMPT, NANS, NAPA, NASP, NCALD, NCAM1, NCBP2AS2, NCF1, NCOA4, NCR3, NDFIP1, NDRG1, NDUFA1, NDUFA3, NDUFA6, NDUFB1, NDUFB4, NDUFB7, NDUFS2, NDUFV2, NECAP2, NEDD9, NEIL1, NELFB, NEU1, NFATC3, NFE2L2, NFIL3, NFKB1, NFKBIZ, NHERF1, NHLRC3, NICOL1, NKAP, NLRC5, NME1-NME2, NME2, NOP10, NOP53, NOP58, NOSIP, NPIPB5, NPRL2, NR3C1, NR4A1, NR4A2, NSD3, NSG1, NSMCE3, NUCB2, NUCLEOLIN, NUDT14, NUDT16L1, NUDT4, NUDT4B, NUFIP2, NUP58, NUP98, NXT1, OAT, OAZ1, ODC1, OSBPL5, OTULIN, OXA1L, OXLD1, OXNAD1, P2RY10, P4HB, PABPC1, PABPN1, PAF1, PAFAH1B1, PAG1, PARVG, PAXBP1, PBX4, PCNA, PCSK7, PDCD1, PDCL3, PDE4A, PDE4B, PDE4D, PDE7A, PDGFD, PDK3, PEPD, PERP, PET100, PEX16, PFDN2, PGK1, PGRMC1, PHACTR2, PHB2, PHLDA1, PHTF2, PHYH, PIK3R1, PIK3R5, PILRB, PIM3, PKN1, PKN2, PLAC8, PLEK, PLEKHA1, PLEKHA2, PLEKHG3, PLEKHO1, PLIN2, PLK3, PLP2, PMAIP1, PMPCA, PNISR, PNKP, PNP, PNPLA8, PNRC1, POFUT4, POGLUT1, POLR2A, POLR2K, POLR2L, POP7, PPDPF, PPIA, PPIL4, PPP1CA, PPP1CB, PPP1R10, PPP1R16B, PPP1R2, PPP2R2A, PPP3CA, PPP4R3A, PPWD1, PRDX1, PRDX6, PRELID1, PRF1, PRKAR1A, PRKCB, PRMT9, PRNP, PRP4K, PRR5, PRSS23, PRXL2C, PSMC5, PSMD7, PSTPIP2, PTGDR, PTGER4, PTGES2, PTGES3, PTGR3, PTMS, PTP4A1, PTPN12, PTPN22, PTPN6, PTPN7, PTTG1, PXN, R3HDM1, R3HDM2, RAB11A, RAB11FIP1, RAB21, RAB29, RAB37, RAB8B, RABIF, RALA, RALGAPA1, RAN, RANBP2, RAP1B, RARA, RASA2, RASGRP2, RASSF1, RB1, RBM15B, RBM34, RBM38, RBM39, RBM8A, RBPJ, RC3H1, RCAN3, RCBTB2, REEP5, REL, REPIN1, RFFL, RFXANK, RGCC, RGPD1, RGPD2, RGPD5, RGPD6, RGS10, RGS2, RHBDD2, RHBDF2, RHEB, RHOB, RHOH, RILPL2, RIPOR2, RIT1, RLF, RNASEK, RNF11, RNF114, RNF125, RNF138, RNF145, RNF149, RNF19A, RNMT, RNPEPL1, ROMO1, RORA, RPA2, RPA3, RPE, RPL15, RPL17, RPL17-C18orf32, RPL18A, RPL21, RPL22L1, RPL36A-HNRNPH2, RPL7, RPL9, RPN2, RPP21, RPS19BP1, RPS26, RPS27L, RPS6KA1, RPS6KB2, RRAS2, RRP1B, RSAD1, RSBN1, RSRC2, RSRP1, RTCB, RYBP, S1PR1, S1PR4, S1PR5, SAMD3, SAMHD1, SAMSN1, SAP30, SAR1A, SARAF, SASH3, SBDS, SBNO1, SC5D, SCLT1, SCPEP1, SCRN2, SDCBP, SEC11A, SEC14L1, SEC24C, SEC62, SELENOK, SELENOW, SELL, SELPLG, SEM1, SENP7, SERF2, SERINC1, SERPINB6, SERPINB9, SERTAD1, SETD2, SFPQ, SGSM3, SGTB, SH2D1A, SH2D2A, SH3BP2, SH3BP5, SHKBP1, SIAH2, SIGIRR, SIK1, SIK3, SIPA1, SIRAL2, SIRPG, SKA2, SKI, SKIL, SLA, SLA2, SLAMF1, SLAMF6, SLBP, SLC1A5, SLC20A1, SLC25A11, SLC25A20, SLC25A24, SLC25A4, SLC25A42, SLC25A45, SLC25A5, SLC27A3, SLC2A3, SLC35D2, SLC35E1, SLC35F6, SLC35H1, SLC38A2, SLC3A2, SLC44A2, SLC4A7, SLC6A6, SLC75A1, SLC7A5, SLF1, SLFN5, SLIRP, SMAD7, SMARCA2, SMARCA4, SMARCA5, SMARCC2, SMARCD2, SMARCE1, SMC4, SMCHD1, SMIM14, SMURF2, SNRPB2, SNRPF, SNRPG, SNU13, SNX17, SOCS1, SOCS3, SOCS4, SOD1, SOD2, SORL1, SOS1, SPAG9, SPN, SPNS3, SPOCK2, SPON2, SPTSSB, SPTY2D1, SQSTM1, SRGAP2C, SRM, SRRT, SRSF2, SRSF3, SRSF5, SRSF6, SRSF7, SSBP3, SSBP4, SSR2, ST3GAL5, ST6GAL1, STAT3, STAT4, STAT6, STAU1, STIP1, STK10, STK17A, STK17B, STMN1, STT3B, STUB1, STX11, SUB1, SUCLG2, SUCO, SUGP2, SUN2, SUPT3H, SUSD3, SUZ12, SVIL, SYAP1, SYNE1, SYNJ2BP-COX16, SYPL1, SYTL1, SYTL2, SYTL3, TADA3, TAF13, TAF1D, TAGAP, TAMALIN, TANK, TAP1, TAPBP, TAPBPL, TARS3, TASOR, TBC1D10C, TBC1D14, TBC1D2B, TBCD, TCEAL8, TCF7, TCIRG1, TCOF1, TDG, TENT4B, TENT5A, TENT5C, TERF2IP, TFDP1, TFDP2, TFEB, TGFB1, TGFBR3, TGIF1, THAP11, THRAP3, TIFA, TIMM22, TIPARP, TLCD4-RWDD3, TLE1, TLE3, TLE4, TLE5, TLK1, TLNRD1, TMA7, TMBIM1, TMED1, TMEM101, TMEM107, TMEM109, TMEM14C, TMEM203, TMEM63A, TMIGD2, TNF, TNFAIP3, TNFRSF14, TNFRSF1A, TNFRSF1B, TNFRSF4, TNFSF14, TNFSF9, TOB1, TOB2, TOLLIP, TOMM5, TOP1, TOPBP1, TOPORS, TOR2A, TOX, TPD52, TPM4, TPST2, TRA2A, TRA2B, TRADD, TRAF3IP3, TRAPPC2, TRAPPC2B, TRIM11, TRIM22, TRIM39-RPP21, TRIM56, TRIOBP, TRMT10C, TRMT112, TRMT13, TRPV2, TSC22D2, TSEN34, TSN, TSNAX, TSPAN14, TSPAN32, TSPYL2, TSPYL4, TSR2, TSR3, TSSC4, TTC16, TTC3, TTC38, TTC39C, TTC5, TUBA1C, TUBA4A, TUBB2A, TUBB4B, TUFM, TUT4, TXK, TXLNG, TYMP, UAP1, UBALD2, UBAP2, UBE2A, UBE2B, UBE2Q1, UBE2Q2, UBE2S, UBL3, UBL4A, UBTF, UBXN4, UCHL5, UCP2, UFC1, UGCG, UGP2, UPP1, UQCC2, UQCRFS1, UQCRQ, USP12, USP15, USP28, USP34, UTP3, VAMP5, VCL, VHL, VIRMA, VMA22, VMP1, VPS37B, VPS51, VRK3, WDR13, WDR45B, WDR54, WIPF1, WSB1, WTAP, XCL1, XCL2, XPA, XTBD1, YAF2, YDJC, YES1, YIPF3, YIPF4, YIPF6, YPEL1, YPEL5, YTHDC1, YTHDF3, YWHAE, YWHAG, YWHAZ, ZAP70, ZBTB1, ZBTB10, ZBTB16, ZBTB38, ZC3H12A, ZC3HAV1, ZCCHC2, ZFAND2A, ZFAND5, ZFP36, ZFP36L1, ZFP36L2, ZFPM1, ZFYVE28, ZMYM2, ZNF12, ZNF136, ZNF22, ZNF224, ZNF24, ZNF276, ZNF292, ZNF32, ZNF331, ZNF683, ZNF699, ZRANB2, ZYX
Column: elife-92678-supp7.xlsx-DESeq2_CD8_periphery_vs_PBMC-Spalte1
Caption: versus PBMC comparison. Although the results were not identical, they overall agreed with edgeR (**Supplementary file 7**)  Pseudo-bulk expression analysis using DESeq2

Paper: PMC10735226 (part 4 of 5)
